Paper: PMC8373649
Source: Rummagene, which extracts columns of genes from supplementary tables. Genes are given as human symbols even where the study used another organism, and not in the table's order.

Column: v1.xml-Table_1-Gene
Genes (6): TBXT ARG1 PRKG1 IL33 TXNDC8 THRB
